Paper: PMC4791255
Gene lists read by software from the paper's tables and supplementary files (Rummagene). Names were converted to human gene symbols, whatever the organism studied; row order is not kept.

Column: oncotarget-06-43620-s007.xlsx-Supplemental_Table_6-Unnamed_2
Caption: [44]. The AltAnalyze algorithms identified 315 alternative splicing events, which corresponded to 282 genes (**Table S6**)
Genes (252): SIMC1, SPRY2, NDUFA10, DTWD1, ERBIN, RANBP1, EXOC1, ZMYND8, ZBTB48, PRCP, TEX264, FBXW7, ITGA6, CAMKMT, ENSA, CT45A3, CGB2, PRPF40A, G3BP2, TIRAP, FKBP9, FAAP20, DYNC2H1, HIF1A, PDP1, CCT4, TMEM134, LAMB1, LOXL3, TENT4B, MXD4, PHACTR2, MOV10, FCF1, IFI6, L3MBTL4, CDKN1A, ADGRB2, SPATS2L, MTIF3, AHDC1, PFKFB3, MELTF, PPP3CB, DDR1, EFR3A, EXT1, ANKRD46, PTK2, ZZZ3, MRPL23, CNPY3, CPEB4, UGT8, BEST1, ZBTB20, COPS7A, RAP1GDS1, ARPC1B, INTS8, RCHY1, CREB3L4, CCDC121, GALE, HAGHL, CCDC90B, YIPF3, MACF1, COA1, ZNF84, CCDC74B, PLEKHA5, POLI, FLNA, STRADA, CCHCR1, TOP1MT, BANP, PPM1A, PXK, ARHGAP21, ST6GALNAC6, CPSF7, NDUFA11, ETFRF1, ADARB1, PYROXD2, PITPNA, ATF7IP, TMEM156, WSB1, RABGAP1, KBTBD4, ADGRL2, CSAD, NIPSNAP1, ATP5F1C, EBP, APOL2, ANKRD36, FGGY, APOL3, DEPDC4, TMEM254, TRAPPC14, ZNF285, YJEFN3, MCTP1, LIMCH1, MAD1L1, ALDH1L2, CERS5, GNE, GRAMD1A, NSD1, SLC3A2, HOMEZ, PSEN2, KIF13A, KIF21A, PSMA4, CLASP1, SCRIB, NAV2, FAM76B, POFUT4, PEX13, MOK, NUCLEOLIN, TSC22D1, TBC1D1, LARP1, STARD3NL, OXCT1, EIF4G3, FAM81A, SP100, FYN, CT45A2, ZNF410, PHACTR4, TOR1B, HMGA2, DIS3L2, CEP164, CHKA, TRIM6, DTX2, SSR2, CACUL1, ERGIC1, ENGASE, ACTR3, SEMA3C, NCOR1, NEURL4, FIRRM, RGPD6, KRIT1, IFNGR2, TSPAN5, DDX46, DLGAP4, SH3BGR, CELF1, FGFR1, LMAN2L, TTF2, FAN1, MAP4K5, SREBF2, SKIL, MKNK1, ACP2, PLA2G6, ANKLE1, MYL6, BPTF, POLR2J3, RPE, ADAM15, ITGB1BP1, ZFAND6, YME1L1, PDE4DIP, SDAD1, DNA2, HYOU1, PHGDH, AIG1, EIF6, VPS29, METTL1, LRRFIP2, TSPAN4, PDLIM5, PTP4A2, TMEM63B, SLC5A6, CLDND1, RPS25, KYNU, WDR27, MRPL51, IKZF4, TEAD1, ZNF674, S100A13, STAG2, TSLIG1, RAP2C, ZNF195, MED24, TUBA1A, WDR6, IFT88, REPS1, TRIO, PDZD11, HNRNPC, HSD17B6, CENPK, EIF3H, TSNARE1, PRR7, ASIC1, AASS, VEZT, ATP11C, TRAPPC2L, ZBTB38, M6PR, NCOA4, RPL23A, MLH3, TACC2, RPL24, RNF41, HAX1, EIF3E, ZNF212, COL16A1, NAT9, CUL3, ST3GAL6, DBT, RGPD5, ARL5A, MSH5, SCN2A, ATXN3, VDR

Column: oncotarget-06-43620-s006.xlsx-Supplemental_Table_5-Unnamed_1
Caption: up regulated, twelve down regulated and two neutral target mRNAs using transcript specific primers (**Table S5**)
Genes (20): SERPINE2, MMP1, TGFBI, CXCL3, CXCL1, ESM1, TIMP4, CCNA1, ANGPTL4, IL24, PUM1, CXCL2, IL1RAP, HDAC9, KLF4, PRSS21, ID2, MXI1, CCL20, PARP2

Column: oncotarget-06-43620-s002.xlsx-Supplemental_Table_1-Unnamed_1
Caption: corresponding to 1174 genes were significantly affected by CELF1 protein expression (Figure 1A and **Table S1**)
Genes (1156): IL20RB, CA12, SPARCL1, CHPF, MYO5A, HPF1, JUND, ANK2, SLC35B3, DOK3, ARC, RSAD2, OASL, CD2, CDON, CMTM6, MTF2, LYRM4, DDX60, KRABD4, FNDC3A, PRICKLE1, LPAR5, BTBD9, ACSL5, SCX, BTG1, OXCT1, CHCHD7, PTPRB, ITGB5, ENC1, LAMTOR3, KIFC3, FAM219A, OR51B6, IFNAR1, SLC27A1, VPS13D, TAGAP, PRPF40B, RPL41, TRPS1, NDUFB5, PPARGC1B, RNFT2, CALHM5, TMEM164, GLRX3, NPR2, NOP10, PPP1R35, MMP7, BLID, EOGT, WASF1, ITGAV, SCRN2, MRPL10, B4GALT2, BCORL1, ASAP3, ASRGL1, TRAPPC4, UBE2NL, ENSA, SH3TC1, DUSP10, ARRDC4, VIPR2, QRICH2, ATP5MF, THTPA, SPX, GBP4, RPS11, KLHL21, CPEB3, MEPCE, ATG14, PFDN2, CLEC18B, ANKRD42, CDCA7, MAP3K7, LDLRAD3, ALOX5AP, RUMY1, CCL20, SETD6, MRPS11, CD44, LITAF, CHMP4A, IL24, B4GALT5, PHACTR2, PCDH9, PPIP5K1, CMC1, GPR52, PPP2R2C, RCAN3, MT1X, UBE4B, RTN4RL2, FBN1, BPTF, UNC5B, ID2, NUDT8, MRPL33, PRNP, QTMAN, ZNF267, TCN2, SPANXN4, SOX2, NDUFA3, MAP3K13, GRB14, RPA3, SNUPN, DCBLD1, NSF, SCN8A, PLXNA2, CSAG1, VGLL4, CELF2, KLHL2, TCIM, WARS1, PRDM8, PPHLN1, ABLIM1, PTPA, PTTG2, BMP1, ATP5F1C, SEC24C, FBXW7, TMTC4, LRRFIP2, LAS1L, NDUFB10, SYF2, ZNG1F, H3C13, PAX8, C1orf122, CTNNAL1, CCDC30, LSM7, LAGE3, PTGR2, TNFRSF9, KANK2, DKK1, MKLN1, KPNA2, PRR14L, DEPDC1, KLF4, CABLES2, BOLA3, SLCO2B1, ZNF48, PDE4D, MRPL41, CLINT1, MED24, ABITRAM, ZBTB1, BAX, VIPAS39, DENND6A, RTN4, HES1, DNAJB9, RCN1, PPIAL4A, MBIP, C1orf35, PNLIPRP3, NOPCHAP1, CELF6, ROBO4, FNBP1L, EPOR, LTBP1, DUSP5, CSF2, CD46, NIPAL4, S1PR1, S100A10, PDE7B, NYAP2, GSN, UBR3, RWDD1, GNG10, RASGRP1, HSD17B8, PIM3, BCL2L2, RPLP2, HMSD, UPP1, VLDLR, C1QL2, SEPTIN8, ATXN1, GNAO1, CPEB2, GPRIN3, XAGE1A, PON2, FNDC5, DNMT3A, MAGEA9, GTPBP8, GNS, CCDC17, ENAH, CDC42EP3, MYD88, CKS1B, SMAD7, STX12, QPCT, ATP5MC1, IL1RN, ACTL6A, ACSF3, RIN2, SFN, C1S, ZFYVE26, MMP14, SLC7A5, ABHD13, NDUFA11, H1-10, OSTM1, S1PR2, SPTAN1, CDK6, CARHSP1, EFNB2, SFMBT1, IGFBP6, PCLAF, UQCRH, MXI1, FAM234A, PTHLH, EIF4EBP2, GBA1, CITED2, FOXO1, POGLUT1, CDKN1C, PLD1, HMMR, BRPF3, LCOR, WASHC2A, HES6, ANAPC13, GALNS, CACHD1, GRAMD1A, SPANXD, SUCO, GLE1, THBS1, KCNA4, SPTSSA, RNF38, CYB5R2, KCTD2, ARPC2, RPS29, MAB21L2, CASP9, SESN2, RAP1B, ANGPTL4, NSFL1C, PLAGL1, DCBLD2, EPC1, IL17RD, TOMM22, TTC17, SCD, ATP5ME, NUDT16, CIZ1, SLC6A15, SMAD5, H2AZ2, CHIC1, ARV1, TNNT1, NUF2, TMEM14B, ALDH1L2, TMEM141, GABRE, EEF1AKMT3, ZNF524, H3-3A, RBM24, GABBR1, SCN3B, ADGRB2, ERVFRD-1, SCNN1A, TDO2, ALG3, MME, AMIGO3, RCC2, CIB1, GARNL3, CXCL1, RPS12, PDCD6IP, CFAP45, H1-0, CNTN4, RPL27A, SDF2L1, NAGS, SYPL1, HLA-F, CNDP1, NCOA5, RPL27, CACNB4, ITGB3, OTOGL, FADS2, NSUN5, NR1D2, SPARC, MFSD1, COX8A, VAPB, SAMD9, CALML4, TFAP2A, ETV4, PRXL2A, ASNS, FERMT2, HILPDA, YOD1, NDRG1, SMG7, DUT, TDRKH, PGF, SLC25A26, TBCEL, IFIT2, CES1, BUD23, TAGLN2, SMPD1, NT5E, MR1, MT1E, ASPM, EEIG1, REEP1, NR2F2, TAS1R3, COL6A1, IL1A, BRD2, ZNF616, ZFP62, INTS6, FEM1C, SPNS1, CHST3, RPS6KC1, TRAPPC2L, SLC35G1, LIMA1, TSPAN4, DTX2, IFT80, RPL35, TOM1L2, SPTBN1, SLC4A10, KRT7, RIF1, HIP1, HPCAL1, RTL9, PET100, TSEN2, SF3B5, MARCKSL1, PID1, SYNPO, MMP15, CCNB1IP1, LACTB2, NKX2-8, EPAS1, WDR5, NRCAM, DICER1, AREL1, MAST4, RIMKLB, IRAK2, BCAP31, CRYZ, ITGA6, ITGB1, CD164, ALPK2, KCTD20, ATRAID, SRPX, RBM8A, MMP1, CARD16, RPS26, TMEM171, LDB2, TRIM9, RPL35A, DHCR7, TRAPPC3L, SCRIB, LCA5, MRPL12, U2AF1, JPH1, SNAI2, PGGHG, RNASE4, AMMECR1, NCF2, MELTF, PSMB5, PXYLP1, STEAP2, PEMT, RBM20, SOCS5, HDAC7, ATP6V0A4, IL1RAP, ISCA1, IRF7, TMEM200A, SERPINE2, IFT25, CACNA2D3, TPM4, SLC1A1, BEX1, ADAMTS2, ALDH7A1, SMPD4, CGN, DHRS3, SLC7A8, TROAP, COL7A1, ATP8B3, AKT1, TRPV3, CASP3, DCAF11, CCRL2, PPP1R3B, FUCA2, CHKA, ARL5A, FAAP20, RASGEF1B, RESF1, KAT8, P4HTM, AK3, SPRY1, BTF3L4, IL12A, TMEM117, MISO1, RPL37A, VPS36, ARHGEF11, HIGD1A, ZC3H12A, PBDC1, MUTYH, FCMR, NRP1, LRRC20, AACS, PDCD2, MTRF1, PRSS21, MEN1, MDH1, NUSAP1, NDUFS7, TRMO, DUSP1, MBNL3, H1-3, PRRT2, KLHDC7B, TMEM126B, SERPINB5, RABGAP1L, PLEKHG4B, HDAC9, CSF3, TBC1D23, SLC38A2, RPL38, ARHGAP33, SEC22B, KATNBL1, WDR47, KBTBD8, TBCA, SPANXA2, POLE2, ZDHHC11, TTC27, ZCCHC2, OR51I2, PGAM4, PMAIP1, RUMY4, CD274, TCAIM, SLC16A3, SLC60A1, SMARCAD1, CORO2B, JCAD, FHL1, INHBE, SCHIP1, CLVS2, DNM1L, NLGN3, SNAI3, SGK1, MINPP1, EPHB2, PPIC, PHKB, IL21R, ZBTB40, CAB39L, SLC30A4, METRN, SAXO6, PDP1, IFIH1, ADAM12, PDCD5, LRRC8A, NPC1, FLNC, PHB2, KIF17, JAK1, ADAM15, RAB40C, RBMS3, RPS15A, SRGAP2, NIF3L1, ASMTL, MIX23, MYLK, S100A3, TPM1, COL4A6, BORCS7, ACBD5, BCLAF1, CXCL3, APLN, H2BC17, DNPH1, PPP4R4, GALNT10, ENPP2, MRPL24, KIF26B, SLC4A8, MRPL52, MIER1, PFDN6, IVD, ABCC3, TRPC3, CHRNA9, DNAH14, ZNF385A, BLVRA, PRDM1, MESD, OBI1, KLC1, DLC1, WDHD1, CXCL2, PFKFB4, HDLBP, NEK10, GJC1, CBX5, SOX9, CCDC12, CHMP4B, KCNQ3, MALL, TAF6, SH3BP2, KANK1, NOXO1, MPRIP, PCCB, TMSB10, PITPNM2, ZNF775, H2BC12, STAT6, FAM13B, TMEM256, MTMR2, SPTBN5, ADAM8, NELL2, NAA60, SERF1B, PARVA, GALNT12, YIF1A, RNASEL, TNS2, ADGRF4, PRSS23, CCDC9, RPS21, RAB8B, GAGE12C, CASP7, SNX4, CMKLR2, FGFR4, OR52D1, MSMO1, PTCH1, DDN, CELF1, TNFSF13B, THEMIS2, BACE1, FGFR1, CSTB, BOLA1, ANAPC11, TLE3, MAST1, CAMTA1, BMAL1, KATNAL1, MAP4K4, NFKB2, WDR18, MYL6, TGFBR2, MOCS2, STK40, CTXN1, NR4A1, NMNAT2, PBLD, IL1B, HERC6, TSPAN9, BHLHE40, DNAJB12, PEG10, CALB2, H2BC13, CLDND1, SEC31A, PCBP2, MCRS1, THADA, NTN4, NADK2, TCF12, ALCAM, PBX2, APLP2, PTGS2, ATXN2L, RAB6A, C8orf58, TMT1A, DCAKD, DSEL, HCFC1R1, LASP1, EXOC7, LIMCH1, ANKS3, OTUD5, POLE3, SYNRG, ATOX1, ST6GAL1, ACACA, HES7, PEX5, ORMDL1, SHOX2, AMIGO2, CCDC77, SP100, PARD3, CD302, HOXC6, SORBS2, CIT, TIPE1, PTRH1, SMCO4, ADAM19, PPIAL4F, TXN, EPHA5, SFT2D1, CFAP69, FNDC9, PIM1, UBXN1, FGF13, AADAT, ZNF300, DYNLL1, PTGES, CDK18, TSLIG3A, ZBTB20, TMEM120B, PODXL, ARRB2, HMG20B, HDHD5, MT2A, SGO2, PTPRF, CYC1, NEIL1, SLC2A4, FHL2, ZDHHC23, SPATA18, HTATIP2, CARD9, TCF19, SNAPC1, CFL2, NT5C2, ACSL4, HSPA8, ATP6V1B2, FAM180A, MFN2, NPM3, ACP2, KIF13A, MROH6, WDR37, CAB39, AFF3, STON1, PPP1CB, MIF, IL7R, ARHGDIB, SAMHD1, IL15RA, SMIM12, SLC43A1, NEMP1, COPS6, SH2B3, NOXA1, CACNB3, PAPOLA, BCCIP, ABR, PRR9, SAXO2, MSANTD3, PCDH11X, PPM1J, PNKP, DOCK9, SLC6A6, TMA7, MAPKAPK2, NDUFS6, SIRT6, IRAK4, TGFA, ERH, RPL31, NEDD1, SLC39A10, ACSM3, MAPK3, KMT2C, SNRPC, NCOA4, SRRT, ADI1, DDX42, CCNA1, MTHFD2L, RPS18, SLC25A44, CDK20, ZFAND6, WIPF1, C11orf68, STAMBP, FBXW4, LAMTOR4, GNA13, NDUFB4, NPDC1, CD5L, BTN2A2, CHCHD10, STAG2, CXCL8, DGKZ, MAP1LC3B, TDG, PALM2AKAP2, MGST2, RPL23A, TMPRSS11F, TGFBI, RPS25, LRSAM1, ATP11C, BCAS2, SLC19A2, GSTP1, FAM3C, SLC4A3, ZSWIM8, RPL24, GFI1, ANGPT1, ZDHHC7, TENT5A, MARVELD1, CAMLG, CENPQ, NDUFS5, CAV2, PYGL, H2BC21, E2F7, ANXA2, COX5B, FZD7, SPANXC, KRT80, RAB3A, STS, ATG4C, HSPB1, APBB1, KCNH7, PSAT1, TPP1, VASH2, H2BC18, PIK3R1, GANAB, BCL2A1, JDP2, SDHAF4, TBX15, COX7A2, EDN1, SYT9, NIPSNAP1, DNAI4, GMEB1, DTWD1, ZNF219, H2AC17, BUB3, GDNF, RPS10, COX7C, POLL, APCDD1L, SDC1, NCOA2, MT1G, IQCE, ADM2, SYNJ1, CTSO, ZNF680, SAMD13, FMNL3, WTAP, BOLA2B, YTHDF3, L3MBTL3, DEPDC7, H1-4, HMGA1, CNIH4, NHERF2, CARD6, ZDHHC16, RPS27A, ATP5IF1, GNG4, HGSNAT, CTBP1, PSKH1, LUZP4, H4C2, XAF1, SYBU, ZMYM2, LPAR1, ELL2, SPRYD7, SAMD9L, EMILIN1, RPS27, ZNFX1, GPN3, MECR, SLC30A1, ACYP1, FXR1, HEBP1, BCR, SLC6A9, SLC23A3, CPD, IER3, BRSK1, MRPL57, ZNF655, PRR13, RAB32, KCNK2, EDA, DHFR, SLC9A1, BMPR2, ARPC1A, TOR1AIP2, RAB14, RIPK1, FAM86B1, NR3C2, DDX3X, SLFN11, VAMP7, VDAC1, SEL1L3, S100A4, CARMIL1, FRS2, TBP, FXN, SESN1, FOXF1, NIBAN2, SAP30, VAMP8, THBS4, TSEN34, ABI1, MADD, RRM2, LHB, ECHDC3, MAGEA6, PLK2, FAM149A, TIMP4, PAQR9, AGRP, FYN, LIPH, TMEM106B, NDUFA5, SOD2, CYP27B1, TLCD5, LSM6, IDE, ODC1, MRPL35, PDCD4, RIT1, SLC25A13, PML, RAD51B, SINHCAF, UBE2S, SLC50A1, PLOD2, KLF11, MARK3, NCAM1, FAM133A, CCDC61, TMPRSS11E, FOXQ1, SYTL4, PKM, AKAP13, CT45A5, ADAMTS6, H3C7, TNC, ZFP36, HLX, FZD3, HTRA1, SLC9A6, LTBP3, CACFD1, ADAR, TPD52L1, SLC25A27, CEP55, TET2, IGFBP3, S100P, EXOG, GRAMD2B, ADGRV1, RPS20, PLEKHH2, CTSV, EIF4G1, PCDH18, MAML1, ESM1, FNIP2, RCOR3, COX4I1, AMTN, SHISAL1, SIN3A, ANKRD52, CD59, EIF4E3, ALPK1, PATL1, LIPA, EHD1, MLF1, MEP1B, HSCB, RPS9, IARS1, PLPPR1, COL5A2, ELOVL7, CLEC2D, H3C6, CASP4, BOLA2, CRACR2B, MYCL, EFNA1, TNFAIP6, NXPE3, NR3C1, PDHX, HYAL3, ARHGAP21, VNN1, GFPT2, PLXNB1, ASAP2, PHF11, BTC, EFR3A, ZNF674, CKS2, MAT2A, SLC25A11, MGAM, UCN2, WHRN, RCBTB2, KIFAP3, PAPPA2, UQCC5, KIAA0232, FAM184A, ZER1, MUC5B, ITGB8, OR51B5, BCKDHA, DIAPH1, C3orf52, MIB2, IL17RC, TTC14, C10orf90, TRIM21, HIPK3, PRPF31, GPC2, RPS28, DCTN1, ZFX, MRPL22, NYAP1, TMEM127, ZBTB5, C19orf53
